Paper: PMC10651893
Source: Rummagene, which extracts columns of genes from supplementary tables. Genes are given as human symbols even where the study used another organism, and not in the table's order.

Column: 41698_2023_456_MOESM2_ESM.xlsx-pyroptosis-id
Caption: Supplementary Data 1
Genes (337): SUGT1 IRGM DUOX1 ANO6 DNMT3A CHMP4B VIM SDHB NDUFA13 IFI16 NFKB1 CHMP6 NAIP ANXA2 H4C6 CAMP NR1H2 IKZF1 SERPINB1 MAP3K7 TNF MUC20 FGF21 GLMN GZMA H4C13 SUZ12 TP63 CASP3 EGFR UTS2 CASP1 CHRFAM7A PKM H3C6 PRIM1 PECAM1 UBE2D3 H2BC12 MAPK14 H2BC11 BAX TNFSF13B PRIM2 PRTN3 H2BC3 TFAM NLRX1 TREM2 EEF2K NLRP6 H3C13 NOS2 ASIC1 CRTAC1 TLR3 GZMB SIGLEC14 DHX9 IL13RA2 IRF2 H2BC14 AIM2 H4C8 NLRP7 ADORA1 OSM ZNF532 H2BC7 GSDME BSG H2BC8 H2BC17 YWHAZ H2BC4 RBBP4 BCL2 NINJ1 H3C14 TP53 PRF1 MELK H4C9 TLR8 PAK2 H3C12 CEBPB CARD8 H2AC18 AKT1 H2BC5 NEDD4 UCP1 MYD88 ANXA1 TFAP2A MMP1 CHMP1A STAT3 H3-3A H4C2 TSLP SCAF11 ABL1 H3-3B CASP9 GJA1 CGAS NLRC4 SMIM1 NLRP1 IKBKE BAK1 CDK9 H2AC8 TLR2 BIRC2 PPARG H2AJ H4C11 METTL14 MLKL CD14 IRAK3 H3C1 CASP4 CHMP4A MKI67 IRF1 H2AX ALK GBP1 H2AZ2 BIRC3 PTEN CHMP2B TLR9 BTK H4C4 BECN1 APOL1 UBR2 PYDC2 CASP6 STING1 SEC22B DPP8 VPS28 NLRP9 TUBB6 GSDMD IL13 NLRP3 H2BC26 SIRT1 GSDMA P2RX7 LYST SETD7 LY96 CAPN1 FADD SLC30A7 VCAM1 H2BC1 STK4 IL18 PKN2 PTGS2 EED H3C2 IL1A E2F4 H2AC4 TRAF6 ELANE CLEC5A H2AC14 H2AC19 IL1B ACE2 H4C3 H4C12 ZDHHC1 NLRP13 SESN2 CHMP7 USP8 H2BC9 NEK7 LOC102724334 ADORA3 STXBP3 CD274 PRDM1 FOXO3 H2BC15 CDC37 IRF3 APOE TCEA3 GBP5 NFS1 IL27 PDCD6IP IL36G CHMP2A CASP8 H2AC6 TRPM2 HUWE1 VPS4B H3C4 ICAM1 CHMP3 FOXP3 H3C3 TRIM31 RIPK1 RIPK3 GSTO1 IFIH1 H3C11 AGER EPHA2 POP1 TREM1 POLA1 H2BC10 ERP44 NOS1 HMGB1 HSP90AB1 PIF1 H2AB1 JUN DPEP1 PRKN HSP90AA1 ADORA2A USP47 BHLHE40 MEFV RNF103-CHMP3 DDX3X HTRA1 CXCL8 DNMT1 IL36B USP24 NFE2L2 BRCC3 PANX1 H4C1 DPP9 ATG7 BNIP3 IL18BP MPEG1 PTPN11 GSK3B FNDC4 ZBP1 PCSK9 BST2 H4C14 DNMT3B LRPPRC APAF1 GSDMB H2BC21 VDR CHI3L1 IL32 H2BC6 MST1 BHLHE41 NCR1 ORMDL3 CYCS GPER1 CASP5 H3C15 EZH2 TRIM21 USF2 DRD2 YWHAE UBE2D2 H2AC20 FPR2 PYCARD MRE11 PRMT5 SNIP1 ADORA2B MDM2 H3C7 FNDC5 IL1RN ATF6 SQSTM1 TXNIP RAB5A H2AC7 MALT1 ELAVL1 VTN ATG3 STXBP2 H4C5 CEP55 METTL3 PGF SEZ6L2 H3C10 H2BC13 RBBP7 CTSG CPTP TET2 H3C8 H4C15 GSDMC CTSV TRIM24 FMR1 SLC16A4 H2AZ1 BRD4 CSNK1A1 POLA2 PARP1 HDAC6 KIF23 CHMP4C APIP

Column: 41698_2023_456_MOESM2_ESM.xlsx-parthanatos-id
Caption: Supplementary Data 1
Genes (23): CUL4A DDB1 CAST SQSTM1 FEN1 ADPRS RIPK1 NAMPT PARP1 PTEN OTUD1 ESR1 DIABLO AIFM1 RAB33A RNF146 TOMM20 MCL1 AIMP2 MAPK8 DCAF10 GPX4 ESR2

Column: 41698_2023_456_MOESM2_ESM.xlsx-necrosis-id
Caption: Supplementary Data 1
Genes (458): ZFP36 TNFRSF17 BMP6 C1QTNF6 PROC CASP5 BMP7 MMP13 NFKB1 HEY2 IL18R1 TRADD MT-ATP6 NDE1 POLG USB1 C1QTNF1 ACAN MAP3K5 PIK3CA GHRL CYCS TGFBR1 NGFR CCL4 ADAMTS2 FCGR2A RTEL1 HLA-DRB1 CBS OGA OLR1 CCL5 TRAF2 CFLAR GSDME RETN PLOD1 MAP3K1 TNFSF13 STAC3 TNFRSF19 TNFRSF12A PTPRC VEGFA RELT TINF2 MET PECAM1 HSP90AA1 C1QTNF4 COL1A1 UBC RANBP2 HLA-B RB1 TNFSF4 LPL ICAM1 IL12A TGFB2 EDA2R TNF MFAP5 ADA2 FBN2 ALOX5 CST3 SLC2A10 ADAM10 C1QTNF7 EGR1 VCAM1 SP1 PSTPIP1 SERPINC1 C1QTNF5 CCL2 TNFSF9 TRPV4 MAP3K7 NLRP3 C1QTNF8 KITLG MTHFR TNFRSF10A ADAM17 LTA PARP1 MIF TNFSF12 IFNA2 IL18 MYLK TIMP3 PLA2G4A ARSB ELN CASP9 PARN ITGB3 EP300 TNFRSF6B COMP IBSP TGFB1 C4A EPO MAPKAPK2 COL5A1 TNFRSF1B ALB CASP7 CD8A MEFV WNT5A ACTA1 IL6ST IKZF1 HP PTPN11 DSPP COL1A2 TNFRSF25 IKBKG TONSL EXT1 PTGS2 PTX3 TANK SLC17A5 CASP8 MMP12 BCL2L1 CCL3 MAPK14 TNFSF8 ANGPT1 PRKG1 IL7 FGFR1 GNPTAB OTULIN ANXA5 TNFRSF18 LEP JUN TIPE1 ADIPOQ TNFRSF1A TNFRSF13C TREX1 TGFBR2 OPTN JAG1 LOX CCL20 MYH11 TIMP1 LTBR BPI TYK2 CYLD FABP1 HSPA1A CREBBP PRF1 CXCL8 TNFRSF11B VWF AKT1 CD40 CRP TRAF6 RIPK3 C1QTNF9B MAPK3 IL17A TP53 PRL FASLG IFNGR1 TNFSF12-TNFSF13 HMOX1 MT-CO1 IL1R1 HLA-DQB1 CASP2 ADAR INSR ACP5 MED12 TNFRSF10D IL4I1 TRAF1 LCN2 TIPE3 MB TNFAIP6 CD27 NOP10 TNFRSF21 IL11 CASP1 MYD88 IL1A NTRK1 BRAF BAK1 IRF3 AFP F10 NAGLU TLR3 POMC SLC22A12 CCL11 TGFA SELL MATN3 SMAD6 APOE TNFSF13B THSD4 GPT IRS1 TLR2 CASP3 APOH ENG PIK3C2A APOL1 MMP1 KRAS MMP3 REN HLA-A IL5 NEK9 MAT2A IL6R TLR4 TRAP1 CSF1 EDN1 B2M COL5A2 BID SRFBP1 NHP2 PIK3CG RELA CSF3 BMP2 FOS MYC NOS3 SIL1 HMGB1 CD14 FN1 C1QTNF9 IL32 TNFAIP3 IRF1 ITGB2 KRT18 EGF IL2RA IL33 PTH TRPS1 CDKN2A BGN CXCL10 CDH23 COL2A1 TNFSF18 CASP4 SCARB2 SH2D1A LTB IL2RB BIRC2 BIRC5 ELP1 PTGS1 IFNG CTSK TNFAIP8 TRAF3 HLA-C IL1B APOB MAPK8 IGFBP3 MMP2 SERPINA1 FCGR3A TRAF5 SOD1 TNFRSF11A RYR1 TNFAIP1 FBN1 TYMS BCL2 MAP3K14 MMP14 IGF1 NOTCH1 NR3C1 THBS1 LIF MBL2 MECOM VDR IKBKB DNM1L APOA1 SOD2 ELANE RIGI SRC TRAF4 IFNB1 F3 GATA4 SPP1 CDKN3 IL10 TNFSF14 CTC1 STAT3 ESR1 LITAF NUP62 SLC25A19 SAMHD1 HAVCR1 TNFSF11 HBB STAT4 STING1 MT-ND6 ACTA2 SELE SMAD4 XIAP JAK2 BAX CCR1 PROS1 CSF2 MMP9 CTLA4 TNFRSF9 PPARG POLG2 SMPD1 TNFSF10 F5 DVL3 GBA1 BAG4 FLNC NOS2 TNFRSF10C TNFRSF13B ACE2 CD70 MMP8 PSMD2 CD4 GZMB PRKN C1QTNF2 EGFR FLNA SMAD3 IL1RAPL2 SERPINE1 CHUK TGFB3 TNFRSF8 NFKBIA TNFRSF14 IL12B TLR9 FGF2 MAPK1 CXCR3 CALCA IFNA1 SLC2A1 ERAP1 IRAK1 AGER ITGAM STAT1 NPPA MPO TNFSF15 NPM1 FADD CCR6 IL1RN DKC1 NOD2 TNFAIP2 IL23R TNFRSF4 BIRC3 CREB1 EDAR BGLAP CTNNB1 WRAP53 HGF UMOD CAT CD36 ROBO4 STEAP4 NFE2L2 EDA GAPDH CASP10 FAS CD40LG HIF1A MLKL TIPE2 INS SMAD2 TNFRSF10B LBP THBD IL13 FOXE3 TICAM1 SGCA RIPK1 IL2 ADAMTSL2 CPT2 C1QTNF3 IL15 IL4 PPARA IL6 ACE RUNX2 COL3A1 F2 IL3 TERT SELP

Column: 41698_2023_456_MOESM2_ESM.xlsx-necrosis_like_morphology-id
Caption: Supplementary Data 1
Genes (73): PEPD VIM XBP1 LETM1 TNFRSF10A RAC1 GSS RIPK1 IL2RA TNFRSF1A CASP1 SLC2A1 CASP8 ENO1 TNFSF15 CASP9 HTRA2 KRT5 DIABLO MAP1LC3A TNFSF12 ENDOG ATG4B TNFRSF10B CYCS TNFSF10 BECN1 GAPDH CAT FGF14 SP1 PGR TKT RPAIN TNFRSF6B AIFM1 ANXA5 IFNG KRT20 HMGB1 GP6 FASLG HIF1A FAS BNIP3 USF3 PARP1 PRKAA1 CASP2 BAX NLRP3 MBL2 ABL1 IAPP TNFRSF12A MYO10 HSPA5 BCL2 PAFAH1B1 AKT1 PLA2G7 MYC NFKB1 ATG3 PDLIM1 AURKA TP53 CAPN1 TYMS CASP3 NRIP1 BCL2L1 FOXP3

Column: 41698_2023_456_MOESM2_ESM.xlsx-necroptosis-id
Caption: Supplementary Data 1
Genes (489): CBL MAPK14 NFS1 FNDC4 EGR1 RPS12 HTRA2 BCL2L1 BCL2 IPMK IDH2 SPATA2 TNFRSF21 RPS23 FNDC5 RPL3 TUFM ITPK1 KRT6A KHDRBS1 APC AHR HIF1A KLHDC10 PTGES3 AP2B1 SOAT1 PRDX1 KRT5 AGFG1 RPS14 TP63 TPM1 PLK1 RPL22 SRSF1 SLC16A1 MERTK RPL10A MYL6 EIF2A TRAF5 RALBP1 RPS19 IL4 SLC25A13 TNIP2 GSK3A PAK1 IL24 MYC TP53 EEF1A1 TGFBR1 LGALS1 ACTC1 RPL9 SLC30A9 VCP AHSG AXL TANK TBK1 CNBP HSPA1B TCP1 PARK7 AVEN TAB3 OTULIN CTSS STING1 ADAMTSL4 BIRC2 TP53I3 GSN SHARPIN AFG3L2 CPSF3 RPS26 CHL1 MVP MYO1C NGFR IGF2BP3 RPS29 HMOX1 CLEC7A IRAK1 DAPK1 MAPK3 SF1 DDX3X PITPNA FKBP1A RPL27 G6PD SERTAD1 STAT3 ARHGEF2 LRP1 HSP90AB1 TYRO3 FMR1 HPRT1 IKBKE BRAF VDAC2 ZBP1 CDC37 CASP2 ULK1 HNRNPA1 MAP1LC3A SKP2 KRT14 TNF BRD4 FASLG TLR3 MYO6 HSPA9 XBP1 CDK9 TNFRSF1A ACHE KRT8 BECN1 COPS2 CALM2 DYNLL1 HSPA1A RBMX RPL7 KRT19 MAPK8 TAB2 TNFRSF10A PRPF8 SVIL CERK PDCD6IP CD74 PRKAA1 CASP1 CLTC TNNT2 MAPKAPK2 SLC39A7 MLKL RPS10 C9 MAP1B S100A4 AGO2 EIF4EBP1 EIF4B NFAT5 HSP90AA1 SIRT6 RPL4 PRSS1 TNFSF12 CCT6A UCHL1 PLEC NFKB1 CXCL1 MEFV IFNG AURKA TSC2 RPL7A HSPA4 HNRNPU PFKL RCN1 CAPZA1 CCT8 PABPC1 CHMP1A CALU BBC3 TET2 YWHAG TUBA1B C5 COXFA4 TIMM50 CADM1 TNIP3 PCBP1 PAWR PINK1 TNFRSF1B ATP2A1 RPS3 RB1 EZH2 RPL12 SLC25A6 CCT5 HNRNPM BNIP3 S100A10 SRC UBR2 TRIM24 TUBA4A FASN KIF11 SYNCRIP GNLY RIPK2 EIF2AK3 BAX HSPA8 ASIC1 COPB2 DPEP1 UGDH IRF3 PRPS1 RPS17 HNRNPH3 MYH14 XRCC1 ESR2 IVNS1ABP FUS CHMP4B UBE2L3 TXN TNFRSF8 FLT3 TRPC6 IQSEC1 SNCA ZNF7 ACVR1B STUB1 CASP6 PTEN NLRP3 NOX4 HNRNPH1 IL1A KRT9 RARG XRN2 HSPD1 KRT18 BDNF IDO1 RPS24 COPA RBCK1 HNRNPF JAK1 KRT1 HSPA5 SFPQ CASP8 BAG2 USP22 HGF SGK1 SIRT3 SMN2 RPL5 PYGM CCL2 RPL13 DDX5 RANBP2 STK38 PANX1 BANF1 TNFAIP3 SQSTM1 TUBB6 SSBP1 CALM1 MRPS12 XIAP SLC25A37 VIM PCM1 DNAJA1 CPSF6 CTSD BID KL SLC25A5 RPL35 AIFM2 RPL26 CEP170 GSDMD IKBKG RNGTT NUCLEOLIN FAP METTL3 RPS16 GJA1 BIRC3 ATF4 HNRNPA2B1 TNFSF10 SMN1 IGF2BP1 ELAVL1 NFKBIA PDLIM7 PGAM5 DNAJA2 CAD C6 PNKD RPS20 PKM PKP2 CHUK CFLAR H1-5 DSTYK GJB1 KRT2 RNF31 FIP1L1 OPTN NPM1 C7 PYCARD SNRPE MKRN1 TPM3 DRD2 BMI1 KLF6 RPL11 TARDBP TNFRSF25 TUBB4A CTSH PTPN6 PABPN1 RPS27 TRAF3 AP2S1 HNRNPL SLC25A1 MYH9 TNIP1 EPAS1 PSMC4 MPP1 NSUN2 CCT3 TICAM1 HOOK1 XRCC6 ATAD3A IKBKB BCLAF1 NOD2 MAP3K7 LRRFIP2 ACTB ID1 TRPM7 TAB1 RPL23A HMGB1 CDC7 DNM1L TUBA1C PPP1R3G RIPK3 FLII EGFR KRT7 CASP10 CD274 LITAF LGALS3 PDIA4 BUB1B MIB2 FLOT2 FAS TRAF2 SIRT5 IFNB1 FLOT1 FPR1 SP1 TCOF1 XRCC5 RPLP2 AURKC GBE1 TPM2 CCNT1 TRAF6 C20orf204 FADD OGT TLR4 TRADD PRKN TUBB4B MPRIP RPS6 PPP1CB KRT16 SOX17 RELA NAT2 MMP13 AIM2 PGLYRP1 NRIP1 DIRAS3 MTOR PPM1B NFE2L2 DDX17 PRKAA2 CXCL5 NQO1 FLNC VIL1 KIAA1191 EMD AIFM1 LAMP2 GSK3B SFTPA1 PELI1 SIRT2 CALM3 UVRAG CYP3A4 IDH1 CD40LG PIKFYVE SLC25A10 MAPK1 RIOK1 RPL15 TNFRSF10B GPX4 YWHAE RIPK1 NUP214 LARP1 KRT86 RIGI IL37 UBE2D3 CDKN2A ANXA1 S100A6 KRT10 UBC BAP1 CTSB LEF1 AFP PSMA3 UHRF1 PARP1 RPS13 ATG5 EEF2 TRIM28 CUL4A CLINT1 MYO5A PADI4 MIF RPL13A CTSL CYLD LTBP1 GOSR1 DIABLO

Column: 41698_2023_456_MOESM2_ESM.xlsx-lysosome_dependent_cell_death-id
Caption: Supplementary Data 1
Genes (192): HMGB1 VAMP8 ITGA5 NLRP3 BCL2L11 TAB3 TRAF6 CD36 PRKAA1 BACE2 DACT1 VAMP7 AQP2 IGF1R CACYBP NLRP6 MAP3K7 SHFL RAB7A UBE2D3 TFEB TIFAB GABARAP JAK2 PLEKHM1 CSNK1E GABARAPL1 MAP1LC3B ARSA MCOLN1 GAA PTGS2 MAEL ATG4A GPSM1 PDE1C CBLB STK11 AGFG1 RNF41 SRC SMPD1 PDCD1 TRAF2 SBF2 VPS4B CUL1 TP53 SEC22B SCFD1 IRAK1 MREG DAPK1 VCP AKT1 GSK3B UBB HGS TRIM28 ATG5 EGFR C9orf72 PARP1 PKLR TSC1 ARL8B MCOLN2 CFLAR VPS18 IL1R1 ABL2 LAMP1 RIPK1 TSC2 VHL PPIA PEBP1 IAPP APOD ULK1 UBE2D1 MAP1LC3C VTN IRF3 ULK2 ROBO3 EGF CHEK1 IL6ST STK4 VPS41 ILKAP CD86 PTPN11 UBE2D2 AHR NUMB TAB2 SIRT1 ANXA2 MCL1 FOXO3 CTSK CD1D PROM1 DDR1 CALCOCO2 EI24 KCNB1 ABL1 IKBKB CDK6 MSTN ROR2 SLC1A5 SHC1 FLT1 NCOA4 CTSL SIGLEC15 STX6 RAB5A IL6 HSPA5 CDK4 MITF UBC PPARG TGFBR2 FYCO1 HCK LAMP2 CAPN1 ATP13A2 MAPK14 HSPA8 LAMTOR5 RPS6KA3 MTOR VPS16 CSNK1A1 GDF15 CTSV CBL RPS27A PARK7 CTNND1 IFNGR1 CLCN7 TNF MAP1LC3A NOTCH3 PKM SMCR8 MCOLN3 LGALS8 CD274 CTSB RB1CC1 NEDD4 RPTOR ACP2 CLDN5 IL1B TNK2 VPS11 RAB21 ICAM1 STX5 CBLL1 BECN1 HIF1A UBE2E1 ATG13 GABRA1 GABARAPL2 SERPINB3 IFNAR1 SLC2A12 YAP1 KDM7A XRCC5 RIPK3 ATM VPS33A HDAC6 GBA1 CTSD STUB1 SNAP23 SQSTM1 PHLPP1

Column: 41698_2023_456_MOESM2_ESM.xlsx-intrinsic_apoptosis-id
Caption: Supplementary Data 1
Genes (492): ATG5 YWHAG LMNB1 CD69 TGFB1 LRP2 APAF1 CAV3 FOXP3 PIK3CG RAC1 ERBB2 CHEK1 YWHAB TNFRSF1B ACIN1 ERBB3 F2 PRKCE RET PRKCD LCK MOAP1 PRKCA TNFRSF12A F9 STK24 DNM1L DDIT3 XAF1 NDRG1 F11 TNNT2 NOS3 NLRP1 MEF2A SP1 CD40LG SIVA1 PCNA BIRC6 PDCD1 CASP1 RIPK2 GAPDH VWF CTSD SH3KBP1 IL5 ESR2 BID CDKN2A PDCD6 PTEN MMP9 DAPK2 VDAC1 NGFR ERN1 BCL2 CD40 KAT5 CTSB IL4 GSK3B CIAPIN1 PDCD10 NKX2-5 ABCC1 RELA FGFR1 JAG1 MKI67 IL6 PAK2 BCR TRAF1 TP53BP2 BCL10 CDKN1B CASP9 KRT18 HDAC1 DYSF ESR1 CHUK NOS2 BMF LDB3 PTGS2 PIM1 NAIP TNFRSF11B AVEN MDM4 IL10 AKT2 BCL2L13 TNFSF13B CAAP1 ATM NPM1 TP63 IL1B BIRC7 NR4A1 SNCA AREL1 YWHAE CDKN3 CRADD TOP1 CASP8 HSPD1 TRAF2 DYNLL1 SEPTIN4 VIM RIPK3 TNFRSF10C YWHAZ CCNB1 STAT1 BAG6 PPIA STIM1 CDK1 PDCD4 FUT2 BCL2L14 NFKB1 FOS FLNC ICAM1 PLEKHF1 RB1 CYCS TP53 CASP7 MAPT EGF F5 DAPK3 SHC1 MYH6 CAT DMD PMAIP1 ATR XBP1 PARP1 FGFR3 DFFB SOD2 NQO1 DAPK1 IRF1 WWOX TNFRSF21 BNIP3L MYL3 YWHAQ BNIP3 TNFRSF10D KIT HRK H2AX AKT3 TNFRSF1A HSP90AB1 CD27 RIPK1 BDNF MAP2K1 MPZ PTPA MAPK14 ACVR1 BIK E2F1 F3 CASP14 OPA1 BAG3 FHIT VCP PEA15 ABL1 SOD1 AEN TAFAZZIN CFLAR TNFSF11 PRKCB CDK2 S100A9 DIABLO DAXX PIK3R1 HINT1 CUBN PDCD6IP STK17B MIP KDR TERT GDNF MAPK8IP1 F8 RAF1 TRADD TXN IL2RA BMP6 BIRC3 ECSCR PYCARD ITPR1 SCN5A CSNK2A2 VEGFA CDKN1A MT-CYB PIDD1 FOXO3 BIRC5 MYC PRPF8 DSG2 MAPK1 PERP TMBIM6 SOS1 CSNK2A1 CHEK2 TNFAIP3 LMNA HTRA2 TRIAP1 GSN TLR2 TNFSF12 NFKBIA NRAS PPP1R13B CBLIF HSPA4 TMEM43 YWHAH PTPN13 DES BRCA2 ATP1A1 PCSK9 BOK CARD8 MAPK9 MADD PTK2 TCN2 TP53AIP1 SIRT1 CREB1 BAK1 NOTCH1 IGF1R MAP3K7 AIFM1 MAP2K4 CCAR2 ADA ACHE F10 GDF15 IL2 GDAP1 SOCS3 SRC IER3 AKT1 TPM1 SPHK1 CADM3 DFFA FGF2 PLK1 API5 CLU IER3IP1 MTOR CSE1L GORASP1 HMOX1 CD4 AR SREBF1 CXCL8 MYBPC3 ELAPOR1 TNFSF10 JAK3 JUN IFNG FASLG CAST TRAF3 CD274 PRKN PPP1R13L CSF2 ACTC1 MMP2 RPS6KB1 ACTN2 HSPA1A NUPR1 TNFRSF25 CTLA4 BRCA1 MDM2 STK3 APP HMGB1 ABCB1 STK11 BMP4 HSP90AA1 AATF HSPB1 EIF5A TLR4 INS ATF2 BCL2L1 CASP4 RPS3 PPARG HSPA5 BCL6 SPP1 CAPN2 BAG1 MAP3K1 BCL2A1 OPTN ALOX5 TET2 HRAS IKBKB FAF1 EIF2AK2 PDCD5 EZH2 PTPN11 ATRAID TRAF6 MET KLHL9 LIM2 IRS1 HIPK2 BIRC2 BAD IL24 TP73 ANXA5 BRAF CASP8AP2 PML BCAP31 MAPK10 TIA1 CXCL12 RARA SUMO1 RNF7 JUP CDK4 CASP10 CASP5 CASP6 CARD16 LGALS3 SMPD1 FAS PKP2 PRKCI STAT3 PAWR BCL2L2 TTN PPP1R15A CDC25C NGF STYXL1 IL13 GJA1 JAK1 XIAP LAMP2 HGF FADD BCL2L11 NOL3 MAPK3 STAT5A IKBKG EPO CCNA2 FOXO1 MLH1 UACA NFE2L2 FGFR2 CCAR1 BECN1 CDK5 CXCR4 JAK2 MAP3K5 BFAR CAV1 ALB MCL1 TNFRSF10B SYVN1 BBC3 DDIAS SFN IL3 CBL IRF3 EGFR CREBBP HDAC9 TNF BCL2L10 TCN1 CASP2 DSP FLT3 CCND1 VHL IGFBP3 LGALS1 BAX CDK6 IFNA1 MFN2 PTPMT1 GSDME MAPK8 GZMB PPM1D CASP3 EP300 HIF1A GSDMD PIK3CA IFI27 RASGRP1 MYH7 FASN TNFRSF10A TNNI3 TGM2 TSC2 KRAS ACTA2 CDH1 PRKD1 TAF6 SLC25A4 IL15 ENDOG CDK11B RNASEL CTNNB1 MAPK11 NR3C1 YY1 IGF1 SQSTM1 C1QBP NTRK1 PRF1 STK4 YAP1 TLR3 TIMP1 CCL2 PSEN1

Column: 41698_2023_456_MOESM2_ESM.xlsx-immunogenic_cell_death-id
Caption: Supplementary Data 1
Genes (494): RPS27A ENO2 MUC1 KIR2DL3 BIRC5 FGFR4 NEDD9 ITGA6 CASP7 ITGB1 VIP IL15 NRAS SCN4A GAPDH BAK1 CD59 TNFRSF1B MYD88 MMP2 FN1 ITGAL PTPN11 IL2RA LHCGR CD55 PDCD1 C11orf65 ENG PARP1 TP53 NUMA1 KCNH2 IDH1 SLC4A1 CD36 CDK1 E2F1 TGFBR2 AKT1 NTRK1 ITGB2 XIAP MAPK1 CD33 MSH6 NANOG ELANE TFRC APC NOTCH2 BMI1 CD86 HSPA4 BRAF MYH9 FLT3 PDX1 S100B PTPN22 PTHLH IL6ST CASP1 ALB TNFRSF10A BAX PLA2G6 MKI67 NFE2L2 IL13 BCL6 CD44 TXN SMN1 VTCN1 EGF HMOX1 BRD4 NTRK3 KITLG TF CEACAM5 DNMT3A CD99 EPAS1 CYP2A6 KRT19 TH TCL1A GPC3 LEPR CD38 NLRP3 CEACAM6 CTLA4 FANCD2 ANTXR2 VDR IGF1R MMP3 MYCN LMNA CXCL10 BAP1 FCGR2B BMP4 ANXA5 CIITA IFNB1 SOX2 SCN5A CREBBP ADAM10 THBD PARK7 CCL2 MAPK14 GRP EPO MPO TJP1 PTGS2 NGF MIF HMGB1 CD274 CCL3 TRG PRKCB ITGB4 TNF ALPP RB1 TNFRSF11A FGFR2 ICAM1 PLAUR GNAS ITGB3 HLA-DQB1 CCR5 IDO1 SMARCA4 HSPA8 TERT KRT8 FUS NFKB1 WT1 IL1A CEACAM3 MSN APOB MMP9 TNFSF10 PMS2 BIRC2 ADA CD22 CD46 TSC2 NFATC1 CD27 BCR PSAP KRAS TSC1 ARID1A CDK6 DSE PDCD1LG2 CD3E CSF1R CSF1 HIF1A CD47 XRCC5 KLRK1 GRN APP FGF2 KIR2DL1 NOS2 IL12B HLA-A TOP2A HFE BTK GATA4 STK11 ERBB2 PLAT CTSD TRD CR1 GSK3B SPP1 CALR CD81 HSPD1 PIK3CA CCND2 MS4A1 TNFRSF10B LIG4 CXCL12 ITGAM CD68 CEACAM1 IL2 TNFRSF10D HSP90AA1 KLF4 CALM2 MAPK3 MYL2 PTCH1 GBA1 FCGR3A HSPG2 SOD1 TLR3 HSPA5 PARD3 EGR1 ANK2 CD28 KIT JAK2 RET ITGAV FHIT CCL5 TNFSF13B NFATC2 ICOSLG SRC BGLAP CDH1 TRAF6 CDK4 TP73 RHD BID EPCAM ITGA4 F5 PROM1 VEGFA PNP TRA CHAT G6PD JAK1 FGF1 BRCA1 CLU ACE MITF SOX9 BMP2 PRKDC GFAP IRF1 PSCA STAT5A CD19 CAV1 ALK FASLG LGALS1 CTNNA1 HSPB1 FGFR3 VHL FGFR1 NEUROD1 MPL THY1 HLA-C ABCB1 CDKN1A CTNNB1 ITGA2B CASP3 GZMB F3 STAT3 CD70 HLA-DPB1 MMP1 IL4R NR3C1 CYCS AREG CD79B KDR ITGA2 IGF1 SOD2 GATA2 IL2RB BAD TTR JUN PRKCA CD34 IL7 ERBB3 VWF TBK1 BECN1 CXCR4 RIPK3 PDPN IL18 CD14 TTN BCL2L1 IL11 XRCC6 CXCR3 FOXP3 RELA MMP14 F2 CASP9 ELN COL2A1 EGFR AGER IRF4 ABL1 CALM1 FBXW7 ROS1 BRCA2 CD69 STAT1 BCL2 TRB MUC4 MME CACNA1A FOS PRF1 NFKBIA TYR PVR SHC1 ABCG2 HLA-B POLE CD2 DDX3X CALM3 TNFRSF8 IFNG MLH1 THPO LTA CD209 TP63 IL10 NT5E TGM2 TGFA MDM2 IL4 CSF2 IL1B NTRK2 IL17A INS MBP NES BIRC3 NECTIN1 NCAM1 SNCA MCL1 CR2 FH B2M CXADR FAS VCAM1 BSG SEMA3A CASP8 CDKN2A MAP2 ATM TET2 AFP CD247 SELE IL21 MAPK8 CP CD4 CSF3 MYC CD40 GLB1 ICOS CASP6 BCAP31 BMP6 CA9 NPM1 TGFB2 TNFRSF1A SST NRG1 SERPINE1 IGH HDAC9 CALCA ETS1 TGFB1 SELL P2RX7 IL3 VIM CHGA LEP HLA-DRB1 IL6 PLAU MTOR ATR ANXA2 CCR7 HGF PIK3R1 CREB1 PCNA TNFRSF10C PTEN MAPT SYK HBG1 EIF2AK3 CYP1A1 DPP4 POU5F1 TLR2 FYN AURKA CXCL8 EPHA2 SP1 ING1 HAVCR2 VCP SERPINA3 CCR6 TLR7 CD40LG CFLAR ABCC1 CEP85L CCND1 CD8A TLX1 TNFSF11 ATRX RIPK1 IL5 PDGFB PPARG HRAS H2AX ANXA1 RAC1 MYLK NGFR PDGFRA THBS1 ALCAM ANPEP CAT HLA-G ERBB4 SELP IFNA1 CD79A AHR CD80 CDKN3 TLR4 TIMP1 C3

Column: 41698_2023_456_MOESM2_ESM.xlsx-ferroptosis-id
Caption: Supplementary Data 1
Genes (255): FANCD2 BRD2 HELLS CDO1 TXNRD1 SLC16A1 AMN RB1 HAMP FAR1 GPX2 SELENOI GABPB1 TNFAIP3 JDP2 ASNS CXCL2 MAFG MAP3K5 LIG3 PEX10 NCF2 DRD4 EGLN2 MT3 PHKG2 STK11 HILPDA ELOVL5 TIMM9 MIOX CARS1 ZFP36 CDH1 BRDT HCAR1 LCE2C ZFP69B SREBF1 PARK7 ATG3 SNX4 PROM2 MAPK8 AGPS ULK1 NRAS SOCS1 OSBPL9 TXNIP HSD17B11 PIR SRXN1 GPT2 PEX3 AURKA NEDD4L ALB ISCU BMAL1 FADS2 PRKAA2 OXSR1 PHF21A PTEN NT5DC2 ATP6V1G2 DAZAP1 GPAT4 CS EMC2 TUBE1 WIPI1 CISD1 NOX3 SLC39A14 CYBB SLC2A3 CISD2 TBK1 CD82 NOX1 MMD AQP5 SP1 PML STEAP3 GDF15 DUSP1 NNMT LURAP1L PEX12 BRD3 PEBP1 SETD1B ALOX12B PLIN4 STMN1 ATG16L1 DUOX2 PRKAA1 PCK2 MLLT1 GRIA3 NFS1 DNAJB6 GSK3B ATF2 ABCC1 BID LRRFIP1 GABARAPL2 GCH1 SMAD7 WIPI2 XBP1 SELENOS MTCH1 ARRDC3 SAT1 UBC RIPK1 BACH1 PLA2G6 SRC INTS2 P4HB CAV1 NR1D2 PTGS2 FADS1 ATM FH MAPK9 TGFBR1 LONP1 DUOX1 JUN RGS4 MMP13 USP7 RELA MAP1LC3A ATG4D GABARAPL1 NR1D1 MUC1 ZNF419 ULK2 NOX5 ACO1 SLC1A4 POM121L12 ALOX15B ACSL3 DPP4 BNIP3 YY1AP1 CA9 ATG13 SLC2A8 DRD5 PANX1 RPTOR G6PD ANO6 VLDLR PRDX1 LPIN1 NOS2 CAPG SLC2A14 PEX2 SCP2 PEX6 TSC22D3 VEGFA HBA1 TTPA FBXW7 ENPP2 IL1B NR4A1 HIC1 MTOR ACOT1 KLHL24 HAVCR1 ACADSB ALOXE3 ATG7 IDH1 FNDC5 TMBIM4 IFNG CEBPG SLC2A1 CHP1 HERPUD1 YWHAE NGB TRIB3 BRPF1 CDKN2A EPAS1 AEBP2 PSAT1 FZD7 CYP4F8 CHMP5 TP63 PGD TFR2 EGFR DCAF7 LYRM1 PLIN2 POR MT1G CD44 TFAP2C TLR4 DDIT4 HNF4A SLC2A6 MAP3K11 ANGPTL7 FXN PRDX6 LAMP2 SUV39H1 ALDH3A2 ACVR1B AQP8 DDIT3 SLC7A5 SREBF2 CDCA3 NQO1 SLC2A12 MYB DECR1 IL33 OTUB1 BCAT2 AQP3 NF2 CHMP6 CYB5R1 EIF2AK4 HRAS MTDH FLT3 SIRT3 KRAS

Column: 41698_2023_456_MOESM2_ESM.xlsx-extrinsic_apoptosis-id
Caption: Supplementary Data 1
Genes (488): SUMO1 KIT ATR XIAP CD27 ESR1 ACIN1 FOXO3 IGFBP3 TMBIM1 ACE MMP9 ARFGEF2 CDH1 RPS6KB1 CD40 ATM TNFRSF10C DUSP19 HSPA1A CHUK PTPA MALT1 DNAJA3 MCL1 IFIH1 CASP5 IRF1 PPARG CAV1 CHEK1 HSPB1 SELL CYCS ITGB1 HRAS C1QBP CCND1 INS CREBBP HLA-DRB1 FGFR2 LCK GCG CD40LG IGF1 TMBIM4 FGFR3 PRKCZ MYCN FGF2 TP73 CASP2 UNC5A CSF3 H2AX EGFR F10 CASP12 AKT1 YWHAZ BCL2L10 APAF1 LCN2 NPM1 BCL2L12 CDK1 F2 FADD TNFRSF10B PDPK1 MOAP1 EDN1 DNASE1L3 F2R SPP1 TNF HIPK2 F7 SFRP1 NFKBIA NGF BMP2 SIAH1 HSP90AA1 SMPD1 PLK1 VHL NFKB1 MAPK10 MADD TRAF5 HMGB1 PRKAA1 IFNB1 IL7 PDCD1 SKP2 NR3C1 SOD2 E2F1 MAP3K7 TNFRSF10D RB1 CCNA2 IL24 ANXA5 GADD45B DAPK1 BCL2L2 F3 CLU LYN MAP2K1 KRT18 BOK NFE2L2 VDAC1 DAXX CASP8AP2 PRKN UNC5B ENDOG ITGAM BIRC7 IL1A PPP1R13B ATG5 SMAD2 XBP1 MMP2 CRADD BECN1 PRPF8 NOS3 HSP90AB1 BBC3 PI3 IL1B BAX PHLPP1 PYCARD PPARA VCAM1 FLT3 ALOX5 CFLAR CDK5 NDUFS4 DDIT3 BAG3 RIPK3 CD4 TRAF2 GDNF CASP4 IL9 NUMA1 S100A9 IL13 CAT PRKCQ PERP CXCR3 RAF1 VEGFA SFRP2 SPTAN1 EP300 APEX1 TLR2 IFI6 CCR6 HP NLRP1 TOP1 NTRK1 FGFR1 TNFRSF25 RHOA BID IL18 BRCA1 BFAR CDC25C TGFBR1 JUN CASP7 JAK1 PIM1 YAP1 CASP9 MYH6 BIRC5 IRS1 TET2 IGF2 CAPN1 GSN SP1 PRKDC CASP8 RAC1 CASP3 CTNNB1 MAPK8 TRAF1 FAIM PLAUR CCND3 MAPK3 CCR5 BCL2L2-PABPN1 CXCL2 CCL3 CCL5 FOXO1 RELA CASP1 G0S2 BIRC2 PSEN1 SQSTM1 MEF2A IL17A TNFSF13B PRDX2 STK11 NRP1 PIK3CG GSTP1 CXCL5 CASP6 GADD45A EZH2 CDKN1A CXCL12 F9 ITK NOX4 TLR4 PROC BCAP31 PML BAK1 FAF1 ALB DIABLO CASP10 CDK2 ITGAV ULK1 TNFRSF1A ZC3H12A DAB2IP MET FOXP3 DDX3X NOTCH1 MPO OLR1 HSPA5 IAPP TNFRSF11B RFFL PTPN11 RB1CC1 STAT6 TERT NRG1 PIDD1 HGF SOCS3 PIK3C2A CDKN1B RIPK1 BCL2L14 IGF1R SYK BCL2L11 TNFSF12 NGFR IL2RA IL3 CXCL8 PRKCD ERBB3 SERPINC1 BIRC3 AR MYC THBS1 SMPD2 RNF34 CD8A SIVA1 SHC1 AVEN CDK6 MKI67 FAIM2 STK4 TFPI PTGS2 CDKN2A MAPK1 IL4R NLRP3 YWHAG PTK2 ACHE ESR2 IRF3 DNM1L TP53 STAT3 TNFRSF1B HSPA8 HIF1A FAS IFI27 ITPR1 NOS1 BIRC6 BAG6 PIK3R1 MAP3K5 BNIP3 SOD1 AIFM1 NRAS IL4 TRIAP1 ITGAL BDNF CCL2 PRKCA NFKB2 CD80 ERBB2 JAK2 STAT5B TNFRSF12A YWHAB AGER EGR1 PRKCI GSK3A MDM2 VIM CSF2 TNNI3 CRP FASN CASP14 FN1 BMP4 TLR3 CXCR4 TRADD ATG14 TNFRSF8 P2RX7 KITLG DFFA IL15 FANCD2 STAT1 MAPK9 SET EIF2S1 IL5 KRAS PCSK9 TNFRSF10A DFFB F5 MTOR PRF1 CBL IL2 MAP2K4 SRC IL6 FCMR EIF2AK3 SERPINE1 LEP APP PIK3CA ABCC1 PTPRC IFNA1 STK3 RARA DEDD GDF15 PARP1 BCL2 CCAR1 MAPT TGFA ABCB1 CD69 BCL10 CHEK2 CDK4 ODC1 TIMP1 CTLA4 PAK1 DAPK2 HMGCR GAPDH BCL2L15 PEA15 HTT FASLG EGF BRAF HDAC9 PLG IER3 MAPK14 HSPA4 PCNA CCNB1 TGFB1 NOL3 PAWR GZMB TNFAIP3 PTEN SIRT1 PTK2B IKBKB ABL1 HMOX1 BCL2L1 TXN MLKL PTPN13 FOS BAD WWOX MAP3K14 LMNA SFPQ FCER2 SMAD7 KAT5 CD274 IL10 BMP6 TNFRSF21 YWHAE NOS2 LTBR TP63 ANXA1 BEX3 TIMP3 SFTPD CYLD CD36 ICAM1 TNFSF10 PAK2 YWHAQ DEDD2 HTRA2 ROCK1 LGALS3 PMAIP1 PRNP RET YWHAH NTRK2 GSK3B EPO IFNG BCL2A1 NR4A1 DAPK3 CREB1 BIK TNFSF11 ELANE

Column: 41698_2023_456_MOESM2_ESM.xlsx-Entotic_cell_death-id
Caption: Supplementary Data 1
Genes (18): TP53 DIAPH1 CDH1 LPAR2 CDC42 RHOA CYBB MTOR RUBCN UVRAG GZMB ATG5 MRTFA TNFSF10 MAP1LC3A RNF146 BECN1 EZR

Column: 41698_2023_456_MOESM2_ESM.xlsx-cuproptosis-id
Caption: Supplementary Data 1
Genes (46): SLC31A2 MT2A H3C1 GLS CCS CD274 LOXL2 FDX1 PDHA1 ATP7B UBE2D3 CCL8 UBE2D4 SOD1 ULK2 UBE2D1 SLC31A1 ULK1 ATP7A MAP2K2 CP LIPT1 MTF1 COA6 AOC3 DLD MT-CO1 CDKN2A PDK1 VEGFA ATOX1 LIAS UBE2D2 DLAT MAP2K1 SCO1 SCO2 COX11 PDHB TYR COX17 DBH MT1A MT-CO2 SLC25A3 PDE3B

Column: 41698_2023_456_MOESM2_ESM.xlsx-autophagy-id
Caption: Supplementary Data 1
Genes (221): LAMP1 EDEM1 CAMKK2 FKBP1A PINK1 HSP90AB1 GOPC HSPA5 ITGA6 SPNS1 TBK1 CAPN10 EIF4EBP1 CASP3 ERBB2 ATG16L1 NPC1 UVRAG BAG1 CTSL EIF2AK3 FAS GAA HIF1A DNAJB1 GRID1 CASP1 RAB24 DLC1 STK11 FKBP1B EGFR RGS19 BAX HSPA8 EIF2AK2 ATG4B CHMP4B ATG4C PELP1 BAK1 VAMP3 VAMP7 PEA15 ARNT RAC1 WDR45 BIRC5 ATG13 CD46 TP53 ARSB GABARAPL2 NAF1 APOL1 HDAC6 CAPNS1 TM9SF1 NLRC4 PRKN CCR2 EEF2 CCL2 CANX BCL2 ATG9A MAPK8 NBR1 MAP1LC3A PEX3 MBTPS2 NRG1 TP63 RB1CC1 MAP2K7 VMP1 FOXO1 SPHK1 SERPINA1 SAR1A CFLAR IKBKB ATG4D NAMPT ITPR1 FADD ATG9B EIF2S1 ARSA CTSD FOXO3 BCL2L1 USP10 RAB11A ATF4 EIF4G1 ATF6 ATG3 PTK6 IL24 FOS SUPT20H MAPK1 BID RAB1A ULK2 ATG2B CX3CL1 ATG12 CDKN1A ERN1 TSC2 NKX2-3 GABARAPL1 NRG2 P4HB MAPK8IP1 PRKCQ KIF5B BNIP3L PTEN PEX14 MAP1LC3B RAB33B ATG10 RPS6KB1 CASP4 NFE2L2 PIK3C3 ULK1 SESN2 ITGA3 TP53INP2 BNIP1 ATG16L2 DNAJB9 ITGB1 WIPI1 CTSB RB1 TMEM74 ATG2A ATG5 HDAC1 MAPK3 BAG3 CXCR4 PRKAR1A KLHL24 BIRC6 RPTOR CASP8 PIK3R4 EEF2K DAPK1 BNIP3 LAMP2 WDR45B NRG3 CAPN2 GABARAP CLN3 DRAM1 CDKN1B MTMR14 PARP1 IFNG WDFY3 ATG101 RAB5A HSPB8 RAB7A MLST8 SIRT2 GRID2 SH3GLB1 WIPI2 ERO1A IRGM RAF1 ATG7 PPP1R15A ST13 RHEB TUSC1 CAPN1 DAPK2 GAPDH SIRT1 DIRAS3 CHMP2B PRKAB1 MYC MTOR ATG4A ZFYVE1 MAPK9 CALCOCO2 NCKAP1 TNFSF10 PRKCD ATG14 ULK3 IKBKE ITGB4 DDIT3 VEGFA TSC1 SQSTM1 RELA MAP1LC3C HGS NFKB1 RUBCN RACK1 CDKN2A TP73 BECN1 ATIC AMBRA1 GNAI3

Column: 41698_2023_456_MOESM2_ESM.xlsx-Apoptosis_like_morphology-id
Caption: Supplementary Data 1
Genes (143): NME1 PDE5A NOS3 SALL4 DNAH8 ENDOG JUN BCL2L11 PTCH1 TDRD3 VIM SIRT3 EDNRB PRDX5 CYCS BCL2L10 RASSF1 TUBA4A ATRIP ADRB3 H2BC21 ANXA1 BCL2L2 IL3 CAPN1 NOS2 CCND1 CASP1 TERT DNASE1 EPO APOL1 FAS BAK1 TREX1 H1-1 WNK3 MKI67 MDM2 SIRT2 CDKN1A LINGO1 MAPK8 CASP6 CASP3 LTF CD47 PARP1 APAF1 MCL1 CASP7 CD44 VDAC1 TP53 LEP MAPK14 CUL3 TNFRSF10B GZMA ANXA5 PRDX6 TOP3B ADIPOQ TLR3 SIRT1 PRDX4 THBS1 ATOH1 BIRC5 PRKCD PRKCA SNCA BCL2 AR HERPUD1 SERPINB9 XDH RAF1 FDFT1 PRKCE BAD HTRA2 REN EGFR SQLE GLI1 PSIP1 AIFM1 NDE1 ATP12A FAM111A TUBB PDGFD TP73 BAX MIOX CD4 TGM1 CAT BCL2L1 RUNX3 MAPK1 MYC TNFSF10 BECN1 STK17B CAV1 TUBA1B LALBA JAK2 GSN JAK3 TNF IDO1 SLC6A3 UBE3C MAPK13 ANKRD36B EDN1 DYNC1I2 MAP3K1 USP9X PLAAT4 GPR87 BIK TERF1 FDPS ETS1 F2R TNFRSF10A TFPT CHP1 CD40 STAT5A CASP9 RPS5 NOS1 H3C15 PPP3R2 APP GADD45A CASP2 PLA2G4A

Column: 41698_2023_456_MOESM2_ESM.xlsx-anoikis-id
Caption: Supplementary Data 1
Genes (27): BRMS1 PIK3CA E2F1 PTRH2 TSC2 NTRK2 TLE1 CAV1 MTOR SNAI2 ITGB1 STK11 MCL1 PTK2 SRC BCL2 CHEK2 AKT1 MAP3K7 CEACAM5 PDK4 ITGA5 IKBKG CRYBA1 DAPK2 NOTCH1 CEACAM6
